Paper: PMC5852242
Gene lists read by software from the paper's tables and supplementary files (Rummagene). Names were converted to human gene symbols, whatever the organism studied; row order is not kept.

Column: 41419_2018_434_MOESM3_ESM.xlsx-TRIP13_CoIP_Gene-Gene
Caption: To explore the molecular mechanism of TRIP**1**  Supplementary Excel 1(XLSX 12 kb)
Genes (239): SFPQ, RPL23A, LRRC41, KRT14, DSG1, CPT1A, HSPA9, DSC3, NPEPPS, RPS18, TGM3, ACTR1A, SLC16A1, KRT10, ARF4, PRPSAP1, PYCR1, RPL7A, ANXA2, KRT80, UQCRC2, SLC25A5, KPNB1, CCT8, KRT73, HNRNPM, PDIA4, ATP5F1B, S100A8, RPS11, DYNC1H1, DNM2, PGAM5, PIP, TARS1, LRRC47, COPA, PRSS3, KRT31, CLTC, SLC25A3, HNRNPH1, CALU, KRT8, NAV1, RPL17-C18orf32, ITGAX, PDLIM5, PABPC4, NSF, HLA-C, HNRNPU, RPL8, RPS3A, EMD, TCP1, RPSA, MAT2A, AHSA1, TUBB, HSPA8, IMPDH2, MCU, CYC1, DDX3X, SEPTIN9, PKP3, PRDX1, CAD, CCT5, LDHA, KPLCE, FLG2, EEF1D, NPM1, TRIP13, HNRNPK, LDHB, CAND1, ADRM1, RUVBL1, PFN1, PRKDC, BLMH, RPS16, HNRNPA1, DHX9, KRT13, ALDOA, SLC25A22, PCBP3, ATAD3B, RPS20, RPL11, HSP90AA1, TUBB4A, UGDH, RPS4X, YWHAQ, ACSL3, RBM14, PSMC6, EIF3F, FARSA, ACTG1, FASN, EIF2S1, RPL10, HRNR, BUB3, RPL3, HADHB, PPP2R2A, BAZ1A, SACK1H, PKP1, FEN1, ATP5F1A, EIF3D, KRT9, KRT17, RPL35, PRSS2, SFXN1, RPS13, TUBA1C, SERPINB12, TIMM50, ACLY, RPS8, CLIC1, EPPK1, RPL29, CASP14, HSPD1, RPS14, SUCLG2, S100A14, RPS27A, LYZ, PSMD1, PSMC5, SAMHD1, PHB2, DSP, PSMC4, SEC61A1, PFKP, KRT16, RPS3, GPI, SBSN, COPG1, LRPPRC, CTPS1, KRT4, KRT77, NACA, HSPB1, SNED1, HSP90AB1, AHCY, HACD3, DNAJA1, CDSN, KRT2, TUFM, PSMD3, HNRNPF, KRT6A, RPN1, HSPA5, TUBB4B, AIFM1, EEF1A1, ATP5F1C, SPRR1B, RPL27A, PKM, DDX5, RPS2, ERLIN1, EHD4, RPL24, KPRP, TRIM28, NCCRP1, EEF1G, KRT78, EPRS1, TRIM21, JUP, ATP2A2, MSH2, SYNCRIP, MCM7, YBX1, DCD, GSDMA, KRT6B, RCN2, RPN2, CFL1, EEF2, DSC1, ANXA1, ENO1, PHB1, CALML5, RPLP2, SF3B1, WDR77, PCNA, ATP1A3, HM13, TUBB3, EIF3L, YWHAZ, CAT, KRT5, GAPDH, NUCLEOLIN, TUBA1B, TFG, STON2, PLEC, KIF11, RACK1, KRT18, KRT19, KRT1, IPO9, DNAJA2, TUBAL3, RPLP0, FLNA, RPS25, NCKAP1, PHGDH
